Paper: PMC3674589
Gene lists read by software from the paper's tables and supplementary files (Rummagene). Names were converted to human gene symbols, whatever the organism studied; row order is not kept.

Column: ar4081.nxml--GeneSymbol
Caption: each gene with an ordinal measure of diagnosis (0 = controls, 1 = sicca, **2**)  Genes with concordant progression patterns in human and mouse diseaseADAAIF1C1QBCASP3CYBBENTPD1GZMAGZMKHLA-DQB1HLA-DRB1IFIT1ITGAXLY86PLEKHA2STAT1TLR7ALDH3A2ANGPTL4ATP1B1CPT1AFAF1NEO1PALMDPDHA1PPFIBP2
Genes (25): ADA, AIF1, ALDH3A2, ANGPTL4, ATP1B1, C1QB, CASP3, CPT1A, CYBB, ENTPD1, FAF1, GZMA, GZMK, HLA-DQB1, HLA-DRB1, IFIT1, ITGAX, LY86, NEO1, PALMD, PDHA1, PLEKHA2, PPFIBP2, STAT1, TLR7
